Gene lists read by software from the paper's tables and supplementary files (Rummagene). Names were converted to human gene symbols, whatever the organism studied; row order is not kept.

Genes (9): TNFRSF8, TNFRSF17, TACSTD2, CD19, EGFR, TF, CD22, ERBB2, CD33
Column: CAC2-44-3.nxml-TABLE_1-Target

Paper: PMC10794012
